Paper: PMC7546467
Gene lists read by software from the paper's tables and supplementary files (Rummagene). Names were converted to human gene symbols, whatever the organism studied; row order is not kept.

Column: pcbi.1008270.s004.xlsx-Sheet1-Unnamed_10
Caption: regions became methylated (see, for example, chromosomes 1, 9, 12, 19, and 20 in **S2 Table**)  Supporting table containing additional information regarding the regions presented in Fig 8.(XLSX)  Click here for additional data file
Genes (82): PARP11 PHF8 EBF3 GPC4 CIITA NRN1 SCML1 ASIP GMDS LRRC26 NFATC1 PTBP1 PTPN5 RBM4 CCDC61 RBM14-RBM4 HDAC6 ALG13 HS6ST2 EN2 LYPD1 NUDT11 TUBB6 WDR20 MTAP MYCBPAP OXTR YIPF6 FLT1 THOC2 AKR7A3 TMEM187 UXT TMEM47 PPFIA4 SYTL4 SHROOM4 RIPOR2 PGRMC1 PABIR2 GNE SARS2 JADE3 PHLDB1 HCFC1 LYNX1 PABIR3 SLC35A2 IGSF9 NDUFS6 GRIN1 KCNQ1 PLEKHM3 OLFM2 TAF1 FBXO17 SLC35G2 NMNAT2 BEST1 PAX5 TSHZ3 SORCS1 POU4F1 CECR2 FGF13 SNAP91 GK PPP1R3F NHS BMP7 BSCL2 ARX LONRF3 MRPL36 POPDC1 DNM1 MAMLD1 RNF128 CLSTN2 SLCO2A1 RPL39 CNIH3
